Paper: PMC6813770
Source: Rummagene, which extracts columns of genes from supplementary tables. Genes are given as human symbols even where the study used another organism, and not in the table's order.

Column: NIHMS1055066-supplement-Supp_2.xlsx-Sheet1-Gene_Symbol
Caption: against 572 genes that encode ion channels/transporters, with 3 to 7 shRNAs per gene (**Table S1**)
Genes (563): ABCC8 ABCC9 ANXA7 AQP7 ASIC1 ASIC2 ASIC3 ASIC4 ASIC5 ATP12A ATP13A1 ATP13A2 ATP13A3 ATP13A4 ATP13A5 ATP1A1 ATP1A2 ATP1A3 ATP1A4 ATP1B1 ATP1B2 ATP1B3 ATP1B4 ATP2A1 ATP2A2 ATP2A3 ATP2B1 ATP2B2 ATP2B3 ATP2B4 ATP2C1 ATP2C2 ATP4A ATP4B ATP5F1A ATP5F1B ATP5F1C ATP5F1D ATP5F1E ATP5MC1 ATP5MC2 ATP5MC3 ATP5ME ATP5MF ATP5MG ATP5PB ATP5PD ATP5PF ATP5PO ATP6V0A1 ATP6V0A2 ATP6V0A4 ATP6V0B ATP6V0C ATP6V0D1 ATP6V0D2 ATP6V0E1 ATP6V0E2 ATP6V1A ATP6V1B1 ATP6V1B2 ATP6V1C1 ATP6V1C2 ATP6V1D ATP6V1E1 ATP6V1E2 ATP6V1F ATP6V1G1 ATP6V1G2 ATP6V1G3 ATP6V1H ATP7A ATP7B AVEN BEST3 BSND BTBD10 CACNA1A CACNA1B CACNA1C CACNA1D CACNA1E CACNA1F CACNA1G CACNA1H CACNA1I CACNA1S CACNA2D1 CACNA2D2 CACNA2D3 CACNB1 CACNB2 CACNB3 CACNB4 CACNG1 CACNG2 CACNG3 CACNG4 CACNG5 CACNG6 CACNG7 CACNG8 CATSPER1 CATSPER2 CATSPER3 CATSPER4 CCT8L2 CFTR CHRM5 CHRNA1 CHRNA10 CHRNA2 CHRNA3 CHRNA4 CHRNA5 CHRNA6 CHRNA7 CHRNA9 CHRNB1 CHRNB2 CHRNB3 CHRNB4 CHRND CHRNE CHRNG CLCA1 CLCA2 CLCA4 CLCC1 CLCN1 CLCN2 CLCN3 CLCN4 CLCN5 CLCN6 CLCN7 CLCNKA CLCNKB CLIC1 CLIC2 CLIC3 CLIC4 CLIC5 CLIC6 CLNS1A CNGA1 CNGA2 CNGA3 CNGA4 CNGB1 CNGB3 CUL5 ELK1 FXYD1 FXYD2 FXYD3 FXYD4 FXYD5 FXYD6 FXYD7 GABRA1 GABRA2 GABRA3 GABRA4 GABRA5 GABRA6 GABRB1 GABRB2 GABRB3 GABRD GABRE GABRG1 GABRG2 GABRG3 GABRP GABRQ GABRR1 GABRR2 GABRR3 GAR1 GLRA1 GLRA2 GLRA3 GLRB GPM6A GRIA1 GRIA2 GRIA3 GRIA4 GRID1 GRID2 GRIK1 GRIK2 GRIK3 GRIK4 GRIK5 GRIN1 GRIN2A GRIN2B GRIN2C GRIN2D GRIN3A GRIN3B GRINA GRM7 HCN1 HCN2 HCN3 HCN4 HTR3A HTR3B HTR3C HTR3D HTR3E HVCN1 ITPR1 ITPR2 ITPR3 KCNA1 KCNA10 KCNA2 KCNA3 KCNA4 KCNA5 KCNA6 KCNA7 KCNAB1 KCNAB2 KCNAB3 KCNB1 KCNB2 KCNC1 KCNC2 KCNC3 KCNC4 KCND1 KCND2 KCND3 KCNE1 KCNE2 KCNE3 KCNE4 KCNE5 KCNF1 KCNG1 KCNG2 KCNG3 KCNG4 KCNH1 KCNH2 KCNH3 KCNH4 KCNH5 KCNH6 KCNH7 KCNH8 KCNIP1 KCNIP2 KCNIP3 KCNIP4 KCNJ1 KCNJ10 KCNJ11 KCNJ12 KCNJ13 KCNJ14 KCNJ15 KCNJ16 KCNJ2 KCNJ3 KCNJ4 KCNJ5 KCNJ6 KCNJ8 KCNJ9 KCNK1 KCNK10 KCNK12 KCNK13 KCNK15 KCNK16 KCNK17 KCNK18 KCNK2 KCNK3 KCNK4 KCNK5 KCNK6 KCNK7 KCNK9 KCNMA1 KCNMB1 KCNMB2 KCNMB3 KCNMB4 KCNN1 KCNN2 KCNN3 KCNN4 KCNQ1 KCNQ2 KCNQ3 KCNQ4 KCNQ5 KCNRG KCNS1 KCNS2 KCNS3 KCNT1 KCNT2 KCNU1 KCNV1 KCNV2 KCTD10 KCTD12 KCTD13 KCTD14 KCTD15 KCTD2 KCTD20 KCTD3 KCTD4 KCTD5 KCTD6 KCTD7 MCOLN1 MCOLN2 MCOLN3 MLC1 MS4A2 NALCN NMUR2 NOX1 NOX5 NUDT9 ORAI1 P2RX1 P2RX2 P2RX3 P2RX4 P2RX5 P2RX6 P2RX7 PKD1 PKD1L2 PKD2 PKD2L1 PKD2L2 PKDREJ RYR1 RYR2 RYR3 SCN10A SCN11A SCN1A SCN1B SCN2A SCN2B SCN3A SCN3B SCN4A SCN4B SCN5A SCN7A SCN8A SCN9A SCNN1A SCNN1B SCNN1D SCNN1G SETD1A SHROOM2 SLC10A1 SLC10A2 SLC10A3 SLC10A4 SLC10A5 SLC10A6 SLC10A7 SLC11A1 SLC11A2 SLC12A1 SLC12A2 SLC12A3 SLC12A4 SLC12A5 SLC12A6 SLC12A7 SLC12A8 SLC12A9 SLC13A1 SLC13A2 SLC13A3 SLC13A4 SLC13A5 SLC17A1 SLC17A2 SLC17A3 SLC20A1 SLC20A2 SLC22A1 SLC22A10 SLC22A11 SLC22A12 SLC22A13 SLC22A14 SLC22A15 SLC22A16 SLC22A17 SLC22A2 SLC22A23 SLC22A24 SLC22A25 SLC22A3 SLC22A4 SLC22A5 SLC22A6 SLC22A7 SLC22A8 SLC22A9 SLC24A1 SLC24A2 SLC24A3 SLC24A4 SLC24A5 SLC25A28 SLC26A1 SLC26A11 SLC26A2 SLC26A3 SLC26A4 SLC26A5 SLC26A6 SLC26A7 SLC26A8 SLC26A9 SLC30A1 SLC30A10 SLC30A2 SLC30A3 SLC30A4 SLC30A5 SLC30A6 SLC30A7 SLC30A8 SLC30A9 SLC31A1 SLC31A2 SLC34A1 SLC34A2 SLC34A3 SLC36A1 SLC36A2 SLC36A3 SLC36A4 SLC39A1 SLC39A11 SLC39A12 SLC39A13 SLC39A14 SLC39A2 SLC39A3 SLC39A4 SLC39A5 SLC39A6 SLC39A7 SLC39A8 SLC39A9 SLC40A1 SLC41A1 SLC41A2 SLC41A3 SLC4A1 SLC4A10 SLC4A11 SLC4A2 SLC4A3 SLC4A4 SLC4A5 SLC4A7 SLC4A8 SLC4A9 SLC5A1 SLC5A10 SLC5A11 SLC5A12 SLC5A2 SLC5A3 SLC5A4 SLC5A5 SLC5A6 SLC5A7 SLC5A8 SLC5A9 SLC67A1 SLC8A1 SLC8A2 SLC8A3 SLC8B1 SLC9A1 SLC9A2 SLC9A3 SLC9A4 SLC9A5 SLC9A6 SLC9A7 SLC9A8 SLC9A9 SLC9B1 SLC9B2 SLC9C1 SLC9C2 SLCO1B1 SLCO1B3 SLCO1C1 SLCO2A1 SLCO2B1 SLCO3A1 SLCO4A1 SLCO4C1 SLCO5A1 SLCO6A1 SNAP25 STX1B TCIRG1 TMEM37 TNFAIP1 TOMM40 TPCN1 TPCN2 TPTE TRPA1 TRPC1 TRPC3 TRPC4 TRPC5 TRPC6 TRPC7 TRPM1 TRPM2 TRPM3 TRPM4 TRPM5 TRPM6 TRPM7 TRPM8 TRPV1 TRPV2 TRPV3 TRPV4 TRPV5 TRPV6 TSPO TTYH1 TTYH2 TTYH3 UCP1 UCP2 UCP3 VDAC1 VDAC2 VDAC3 ZACN
